Paper: PMC4650661
Gene lists read by software from the paper's tables and supplementary files (Rummagene). Names were converted to human gene symbols, whatever the organism studied; row order is not kept.

Column: srep11900.nxml--Gene
Caption: Four SNPs of the TOX gene were genotyped (**Table 3**)  Candidate genes and SNPs genotyped in this studyCEUCAMTA1MTHFRNOS1APUBE2E3ABI2SPAG16IRS1VHLPPARγPCAFIGF2BP2SLC2A9LPHN3ABCG2CDKAL1SLC17A1VEGFAPKHD1ESR1SOD2SNORD93GCKPON1NOS3GBX1NUB1TOXSLC30A8CDKN2A/BSIRT1HHEXTCF7L2KCNQ1MTNR1BATMIGF1ACACBTBX5SLITRK5HIF1ANRXN3SMAD3FTOFANCAACEMC4RCCDC97PCSK2KCNJ15LIMK2SFI1MYH9PDGFBPNPLA3
Genes (51): ABCG2, ABI2, ACACB, ACE, ADGRL3, ATM, CAMTA1, CCDC97, CDKAL1, ESR1, FANCA, FTO, GBX1, GCK, HHEX, HIF1A, IGF1, IGF2BP2, IRS1, KAT2B, KCNJ15, KCNQ1, LIMK2, MC4R, MTHFR, MTNR1B, MYH9, NOS1AP, NOS3, NRXN3, NUB1, PCSK2, PDGFB, PKHD1, PNPLA3, PON1, SFI1, SIRT1, SLC17A1, SLC2A9, SLC30A8, SLITRK5, SMAD3, SOD2, SPAG16, TBX5, TCF7L2, TOX, UBE2E3, VEGFA, VHL
